Paper: PMC11282077
Gene lists read by software from the paper's tables and supplementary files (Rummagene). Names were converted to human gene symbols, whatever the organism studied; row order is not kept.

Column: 41598_2024_66678_MOESM4_ESM.xlsx-Sheet1-Symbol
Genes (26): ANXA1, AUTS2, BLACAT1, BTC, CCN2, CD22, CPNE7, CXCL1, CXCL2, CXCL3, HMOX1, HPGD, NPIPA5, PRDX4, PRSS35, PTGS2, SCEL, SERPINB2, SMPX, SPRR2A, SPRR2D, TNFSF15, TPM4, XRCC4, ZDHHC16, ZNF267

Column: 41598_2024_66678_MOESM5_ESM.xlsx-Sheet1-Symbol
Genes (22): ADD3, ARID3A, BMF, CDHR5, CDKN1C, CHAMP1, DHDH, FAXDC2, GATA5, GMCL1, GPATCH11, KPNA2, OAS3, PKDCC, PLA2G2A, PSAPL1, PSG1, SERPING1, SORT1, TMEM14A, TTYH2, UNC5CL

Column: 41598_2024_66678_MOESM9_ESM.xlsx-Sheet1-SCYL3
Genes (538): ABCD4, ABHD11, ABHD12, ACCS, ACOT11, ACSF2, ACTMAP, ADAMTS14, ADAR, ADCY3, ADGRB2, AFF1, AGAP3, AGRN, AK2, ALDOA, ALMS1, ALS2, AMDHD2, ANKMY1, ANKRD13D, AP1B1, AP2B1, APLF, ARHGAP10, ARHGAP21, ARHGEF2, ARHGEF39, ARHGEF9, ARID1B, ARID2, ARID4A, ARID5A, ARL16, ARRB2, ARSA, ASAP1, ASPH, ASTN2, ATG4B, ATG9A, ATP11A, ATP13A2, ATXN1, ATXN2, ATXN2L, AURKA, AURKB, B4GALNT3, BBC3, BCAM, BIRC6, BLCAP, BMPR2, BSCL2, C19orf25, C1orf159, C20orf96, C6orf132, CABIN1, CALD1, CAMTA1, CAPN12, CAPN7, CAPRIN2, CARD8, CARS1, CASZ1, CBX3, CCDC17, CCNL2, CD47, CDH24, CDIN1, CDK10, CDK16, CDK19, CDK4, CEBPG, CEL, CEMIP2, CENPE, CENPT, CEP164, CEP63, CEP95, CERT1, CGGBP1, CHCHD7, CHMP2A, CHTOP, CIMAP1B, CLCC1, CLCN6, CLDND1, CLTCL1, CNOT6, CNOT7, COPS7A, COQ8A, CORO6, COX15, COX20, CPA6, CRELD2, CSNK2A1, CTSC, CUL1, CUL7, CUX1, CYREN, DCAF1, DCAF5, DCAF8, DELE1, DENND3, DGCR2, DLG5, DLGAP4, DNAL1, DRAM2, DRC8, DTNB, DTYMK, ECHDC1, EEF1D, EIF4G2, EIF4H, ENOSF1, ENTPD7, ENTREP3, EPB41, EPB41L1, EPB41L2, EPN2, ERBIN, ERCC1, ERCC6, FAM120AOS, FAM135A, FAM193B, FASTK, FAT1, FBRSL1, FBXL14, FHIP1B, FHL2, FMR1, FNBP1, FPGS, FYRD1, GAA, GALT, GIT1, GIT2, GMEB1, GMIP, GNAS, GOLGB1, GOLT1B, GPATCH2L, GPR35, GSN, GTF2IRD1, HAS3, HCFC1R1, HDAC10, HDLBP, HECTD1, HEXD, HJURP, HLCS, HMGN3, HNRNPA2B1, HNRNPC, HNRNPH1, HNRNPK, HSF4, IFI27L1, IFT20, IGSF9, IL4R, IQCE, IQGAP3, IRF7, ITGA2, ITSN1, JADE2, JKAMP, KANSL3, KAT2A, KDM6A, KIFC3, KLC1, KMT2C, KPNA5, KRABD5, KTN1, LARP1B, LBX2, LDAH, LENG8, LGALS8, LLGL2, LMTK3, LOXL3, LPAR2, LRRC56, LRRC75A, LRRFIP1, LSS, LTBP4, LTO1, LYPD6B, LYRM1, MACF1, MACROH2A1, MAL2, MAP4, MAP4K3, MAP4K4, MAPK1IP1L, MAPK9, MATR3, MCM5, MCRIP1, MDFI, MECP2, MED25, MED28, MED6, MEIS3, METTL15, METTL23, METTL25, METTL26, MIA2, MIA3, MIB2, MIF4GD, MIGA2, MKRN1, MLLT10, MMP24, MPHOSPH8, MPND, MRM2, MRPL55, MRPS16, MST1R, MTA1, MTAP, MTFR2, MUC1, MYCBP2, MYH14, MYO15B, MZF1, N4BP2L2, NABP1, NADSYN1, NAP1L4, NCOA2, NDST1, NDUFA10, NECTIN1, NEURL4, NF1, NHEJ1, NHSL1, NIPA1, NKTR, NME6, NOTCH2, NOXA1, NPRL3, NQO2, NSD2, NTMT1, ODF2L, OPA3, ORC6, P4HTM, PABPC1, PABPC1L, PACRGL, PACSIN2, PADI1, PAK4, PALLD, PAM, PANK2, PARPBP, PCBP2, PCED1B, PCM1, PCNX1, PCSK6, PDCD2, PDLIM2, PDLIM5, PEAK1, PEMT, PER2, PEX5, PGGHG, PHF1, PHF3, PHLDB2, PHTF1, PIGQ, PLA2G15, PLEKHA1, PLEKHA7, PLLP, PLXNB1, PLXNB2, POFUT2, POLR1C, POLR3H, PPCDC, PPFIBP1, PPHLN1, PPM1K, PPM1N, PPP2R1B, PPP4C, PPP6R2, PPP6R3, PRMT2, PRMT3, PRR14, PRR5-ARHGAP8, PRR7, PRRG1, PRSS22, PRSS3, PTDSS2, PTGES2, PTK2, PTK6, PTPA, PTPRF, PYROXD2, QPCTL, QSER1, QTRT2, RABEP1, RABL6, RAD54L, RALGAPA1, RALGPS1, RAP1B, RAP1GAP, RAPGEF6, RBBP8NL, RBCK1, RBFOX2, RBM19, RBM39, RC3H2, RCAN3, RCE1, RER1, RFWD3, RGL2, RGL3, RGS3, RHOC, RHPN1, RIF1, RILP, RMND5B, RNF43, RNPS1, RPE, RPL18A, RPN2, RPS15A, RPS6KL1, RTEL1, RTKN2, RUBCN, RUSC1, SAAL1, SCFD2, SEC14L1, SEC16A, SEC31A, SEPTIN9, SERPINB6, SETD3, SFI1, SGSM2, SH2B1, SH2D3A, SH3PXD2B, SHISA5, SIRAL2, SIRT5, SIRT7, SLC16A3, SLC20A2, SLC25A16, SLC25A37, SLC25A39, SLC2A8, SLC39A11, SLC39A13, SLC41A3, SLC44A1, SLC5A6, SLC75A1, SMAD5, SMYD3, SORBS3, SOS1, SPATA33, SPATS2L, SPG11, SPPL2B, SRRM2, ST6GALNAC4, STAT6, STAU1, STK40, STRADA, SULT1C4, SULT2B1, SUMF1, SUPT20H, SYTL3, TANC1, TANK, TBC1D16, TBC1D8, TCAF1, TCF3, TCFL5, TDP1, TELO2, TEPSIN, TEX264, TFDP1, TGIF1, TMA16, TMC6, TMEM150B, TMEM184A, TMEM223, TMEM234, TMEM68, TMTC4, TMUB2, TNFRSF19, TNK2, TNPO2, TNS2, TNS4, TOP3B, TOR1AIP2, TPM3, TPM4, TRA2A, TRAPPC10, TRAPPC12, TRIM5, TRIOBP, TRIP6, TRMU, TROAP, TSC22D1, TSEN54, TSLIG2, TSPAN3, TSPAN4, TSPO, TTLL11, TUT4, TVP23C-CDRT4, TXNRD2, TYMS, U2AF2, UBA52, UBAP2, UBE2H, UBTF, UGGT2, UIMC1, UMAD1, UQCC2, URI1, USF2, USP36, USP54, USP8, VCL, VCPKMT, VEGFA, VEZT, VKORC1L1, VPS13A, VPS16, WDHD1, WDR20, WDR27, WDR62, WLS, WTAP, XRCC3, XRRA1, XYLB, YIF1B, YY1AP1, ZBTB11, ZBTB45, ZDHHC16, ZDHHC4, ZER1, ZFAND1, ZFP41, ZFP90, ZFYVE28, ZMIZ2, ZNF146, ZNF195, ZNF226, ZNF234, ZNF239, ZNF280D, ZNF33B, ZNF446, ZNF544, ZNF584, ZNF618, ZNF746, ZNF875, ZSCAN2

Column: 41598_2024_66678_MOESM11_ESM.xlsx-Sheet1-Symbol
Genes (17): ADAR, BMPR2, CDK4, IL4R, IRF7, LTBP4, PAK4, PLXNB1, PLXNB2, PPP4C, PTK2, RABEP1, SOS1, TANK, TNFRSF19, TRIM5, VEGFA
